Paper: PMC2829049
Gene lists read by software from the paper's tables and supplementary files (Rummagene). Names were converted to human gene symbols, whatever the organism studied; row order is not kept.

Column: pgen.1000862.s005.xls-Sheet1-Associated_Gene_Name
Caption: genes, we identified all loci overlapping the boundaries of the nine most consistent peaks (**Table S2**)  A complete list of the protein coding genes that fall in genomic regions associated with differences between oceanic and freshwater populations. Gene names are listed, where available from Ensembl (release 55.1j). Where gene names were lacking, ortholog names are listed for candidate genes from Table 3. Orthology for unnamed genes was extracted from the Ensembl annotation for each gene or determined by a BLAST search of the NCBI protein database using the predicted protein/s for each gene. Broad ontology groups for candidates are denoted by red text (those listed under the heading “Morphology” in Table 3) or blue text (those listed under “Osmoregulation” in Table 3).(0.10 MB XLS)  Click here for additional data file
Genes (301): SLC25A2, ERAL1, ARPC5, FILIP1L, UBTD2, DHX57, DHX33, RAB6C, PRDM14, NAP1L3, F11R, CCDC191, RNF167, TAGLN3, RAVER2, NFYB, JAK1, GLIPR1, SBF1, DRD3, UBE2W, CNTNAP1, LEMD3, HINFP, URAD, KAT5, PARS2, NCAM2, COPS5, POFUT4, NPY2R, STK11IP, NSDHL, CDNF, BBS1, ARPC2, PDE7A, LEPR, GNB2, RADX, XKR9, STK36, IRAK3, BMI1, CBLL2, CBLN2, PTGFRN, PTPRC, CCDC43, RPL7, RUFY1, SPTBN2, NAA50, MTMR4, CLTB, HGD, MOGAT3, SLC37A3, CDK8, TERF1, DDX41, FCHO1, RAMP2, TIMM21, ZAP70, BABAM1, PIGW, ZNF185, SLC7A3, C1QTNF9, TTLL12, C1QBP, UBB, ANXA6, NPAS2, DNAJC6, MLLT10, PLD2, EYA1, RTTN, SHPK, ADAMTS10, SULT4A1, RRS1, SIPA1, OPHN1, MTRR, MKLN1, MTFR1, DPAGT1, SLC6A7, TAF1L, TNIP1, SEMA5A, IL17RE, ZDHHC17, KDM5A, RNF6, ABHD10, ATF5, TMPRSS7, VMA21, PHAX, HBEGF, TRAM1L1, CCDC97, IVNS1ABP, PPP1R42, SBSPON, ANKFY1, E2F7, C8G, POLA1, MXD3, OGT, TRIM31, HMCN1, ZC3H12B, CD2, USP15, PDK3, RINT1, GTPBP3, KAT2A, SP140L, MINK1, GUSB, MOB3A, TTC22, CCHCR1, PNPLA3, TBC1D8B, UNC5A, ZNHIT3, OPLAH, PAFAH1B2, ZZEF1, CCT5, FLT4, C2CD2L, CETN2, LRRN3, RDH10, NDUFB4, SLC12A9, ACER1, PREX2, NYAP1, STAU2, CHST11, NEURL1B, RIMBP3, PDX1, SRRT, CPA6, MLLT1, USP12, MSRB2, ATP8A2, CD226, MRPS31, GLT8D2, ATP5MG, DUSP1, PDIA4, KCNC2, ANKHD1, ERGIC1, CHRNE, DNAJC2, CCDC61, UCP2, DHX58, CRELD2, AHCYL2, HEMK2, PI15, INHA, SNX12, SLC19A1, PRDM4, RETREG3, ACSBG2, PAN3, P2RX1, PTGS2, ARMC3, PIP4K2A, GGNBP2, DOK6, ELOC, MLXIPL, SPAG6, ZNRD2, SOCS6, EZH1, DHRS11, GPBAR1, CMBL, TGDS, GDI2, TRPV2, EMC6, HIGD2B, NOPCHAP1, PMPCB, TTC4, SUPT4H1, SSC4D, STAT3, GPR12, ODAD4, SHISA2, AIFM1, TMBIM4, COMMD3, OSBPL8, ECT2L, MPPED1, ATP1A1, MYBL1, TMEM209, ATP2A3, PSMC2, TAF6, MYO19, SKIDA1, GPX3, FLII, NEK7, RUVBL2, FZD2, MSC, SPICE1, CCDC28A, ZBED4, SLC25A35, MKNK2, FBXL20, CSRP2, BRWD3, HSPA14, MYO1F, NKIRAS2, DNAJB13, FLT3, PDLIM7, AMER1, STRIP2, TCAP, SGK3, RNF121, MTMR2, STARD3, C8orf34, IL2RG, SPATA13, SULF1, LHX9, RRAGB, SPNS2, CWC15, PLA2G4A, RMND5B, BHLHE22, CRH, SPNS3, GAB3, BOLL, PHLDA1, RFX2, TRPA1, QTRT2, RB1, GPR180, SLCO5A1, RAB9B, FAM76B, AAMP, FLT1, YTHDF3, LNX2, PODXL, MCMDC2, HSPB1, ALG12, GRAMD1C, GDAP1, CNP, USF3, PPME1, THOC2, CNGA2, PPP1R16A, ANKRD16, ATXN10, SLC26A5, ALDH1L2, TCF24, TUBG2, GCNA

Column: pgen.1000862.s005.xls-Sheet1-Orthology
Genes (5): PRL, SCUBE1, AR, EDA, CA4
